Paper: PMC5381989
Source: Rummagene, which extracts columns of genes from supplementary tables. Genes are given as human symbols even where the study used another organism, and not in the table's order.

Column: EHP370.nxml--Men
Caption: exposure in the microarray study and have a published link with air pollution-related disease (**Table 4**)  Selection of biomarker candidate genes and their fold changes for an increase of 5 μg/m3 long-term PM10 exposureMenDNAJB5RAC3EAPPHDLBPPRG2PER1PIK3R1SLA2WomenAKAP6LIMK1SIRT7ARHGAP4ATG16L2TPM35-HTR1BPYGO2Note: Models adjusted for age, BMI, SES, smoking (validation cohort), leukocyte and neutrophil count, daytime of blood sampling and season. p-Values corrected for multiple testing are represented as q-values.
Genes (20): AFAP1L2, ANXA1, ARHGAP25, ATOH8, B3GNT3, CDV3, DCTN6, DNAJB5, EAPP, GUCA2B, HDLBP, ISL2, LSM12, PER1, PRB1, PRG2, SERF1B, ST14, TKTL1, ZSCAN26

Column: EHP370.nxml--Unnamed_3
Genes (21): ABL2, ADCK1, ALX3, ATOH8, ATXN7L3, B3GNT3, DCTN6, DNAJB5, GUCA2B, HDLBP, ISL2, LSM12, MAN2A2, MAST3, PER1, PIK3R1, PRB1, PRG2, RAC3, RNF144A, TKFC

Column: EHP370.nxml--Unnamed_5
Genes (20): ATG16L2, CEMP1, CES2, DCUN1D2, DHRSX, DNAJC5, EFNB1, MAPK3, MIA, NACA2, NFKBIE, SFPQ, SLC39A2, SLC6A7, SMG5, SYTL1, TBC1D10C, TBC1D13, TSPAN4, ZFYVE27

Column: EHP370.nxml--Unnamed_7
Genes (20): ATG16L2, CEACAM3, CYB5D1, DNAJC5, EFNB1, ERI1, FXN, GABRD, GPR137, HSF1, NACA2, NFKBIE, SFPQ, SLC24A2, SLC6A7, TBC1D13, TPM3, TSPAN4, VAPB, ZNF77

Column: EHP370.nxml--Gene_name
Genes (15): AKAP6, ARHGAP4, ATG16L2, DNAJB5, EAPP, HDLBP, LIMK1, PER1, PIK3R1, PRG2, PYGO2, RAC3, SIRT7, SLA2, TPM3
